Paper: PMC9947848
Gene lists read by software from the paper's tables and supplementary files (Rummagene). Names were converted to human gene symbols, whatever the organism studied; row order is not kept.

Column: Table_1.xlsx-Suppl_Table_1-ADAM29
Caption: Click here for additional data file
Genes (47): ALK AP3B2 ARID4A APOBEC1 APOBEC3H ARID5B ARID3B ARID4B APOBEC3C ARID3C ARID1A APOBEC3G ADAMTS9 B2M ATXN1 ARID5A APOBEC3F ASB15 BCL2 ARID3A BCL6 ASXL1 BCOR ARID1B ATP2A2 ANK2 ATR APOBEC3D AHNAK2 APOBEC4 APOBEC2 ADAR ATF7IP ASCC3 ATN1 AKT1 APC BIRC2 ATXN3 ARID2 APOBEC3B ASAP2 ATP2A1 APOBEC3A ATP2A3 ATM ATP13A4

Column: Table_1.xlsx-Suppl_Table_1-BIRC3
Caption: Click here for additional data file
Genes (47): CIDEC CDK6 BRCA1 CIC CDK4 BUB1B CACNA1I CSMD3 CD79A CELSR1 CMYA5 CCND3 CSMD1 CCNB1 CARD9 CHD8 BRIP1 BTK COL2A1 CREBBP CCDC148 CCND1 CPXCR1 CCDC39 CD79B BRAF CASP8 CELA1 EMSY CBL BLM CD40 CRBN CSNK2A1 CCNT1 CARD11 CTNNAL1 CIMIP5 BRCA2 CD27 CDKN2C CDK7 CDKN2A CHEK2 CDKN1B CDC73 CCND2

Column: Table_1.xlsx-Suppl_Table_1-CUL4A
Caption: Click here for additional data file
Genes (48): EGR1 CUL4B DUSP2 DTX1 FGFR1 TENT5C ERN1 FBN2 ERBB3 EP400 EIF4G2 EGFR DEFB112 FGFR3 FANCA FANCD2 DNAH9 CYLD DENND4A EPHA3 DIS3 DNMT3A FOXP1 EZH2 FAT4 FOXA2 DMD FLT1 CXCR4 DDX11 FLT3 E2F4 DDB1 FAT3 FGFR2 FBXW7 DDX3X FAT1 CYP26A1 EP300 FN1 DNAH11 CIMIP2B DICER1 ETV6 DNAH5 FAT2 ETV1

Column: Table_1.xlsx-Suppl_Table_1-FRG1B
Caption: Click here for additional data file
Genes (48): IKZF3 FRYL KDM5A JAK2 ID3 IL6 KDM6B HDAC2 KDR GPC5 HOXA9 IGF1R KMT2B IL6ST KDM5C IRF4 H2AC11 H1-2 KDM5B HLA-DQA1 HMCN1 KMT2C KMT2D JCAD HECW1 IL6R IGLL5 H1-3 GPR180 H1-4 HRAS KMT2E FTSJ3 IGF2R IFNGR2 IDH3A IARS2 IDH2 IKZF1 KLHL6 KDM6A GNAS IDH1 GRB2 KDM5D KMT2A JARID2 GATA6

Column: Table_1.xlsx-Suppl_Table_1-KRAS
Caption: Click here for additional data file
Genes (47): LRRK2 LTB MAP4K4 MPL MAP3K4 LINGO1 MAST4 MED12 MUC17 LEPR MAPK9 LAMA3 LTN1 MUTYH MAP3K9 MAML2 MYCN LTBR LRP2 MPEG1 LYST MAMLD1 MKI67 MAGED1 MAFB MEGF6 MLH1 MPDZ MAX MAP3K14 MRE11 MAP2K2 MAP3K1 MECOM MAF MYD88 MDM4 MPRIP MGA MYC MUC2 MIA2 MUC4 LRP1B MAP2K4 MUC16 MAGI1

Column: Table_1.xlsx-Suppl_Table_1-NBPF1
Caption: Click here for additional data file
Genes (48): NCOR2 PRDM1 PLCB4 PSMB9 PRKD2 NXF1 NFKB2 PSMG2 NOTCH2 OR4C3 PIK3CA NOTCH3 PTEN PCLO NRAS NFKBIB PIK3C2G PNRC1 PRDM16 PSMB8 PKHD1 NFKBIA PPM1D PIK3CB NCOR1 PSMA1 POT1 NCKAP5 PDGFRB PRDM9 PI4KA PEG3 PDIA4 NR3C1 NEB NOTCH4 PSMB5 NF1 NFE2L2 OBSCN NOTCH1 NFKB1 NTRK2 PSMD1 PBRM1 TENM2 PRUNE2 PLCE1

Column: Table_1.xlsx-Suppl_Table_1-PTPN11
Caption: Click here for additional data file
Genes (48): SF3B1 SRF ROS1 SQLE PTPRD RNF213 SHC1 RPL14 RAPGEF4 SPEN SPTB RPL17 SMPDL3A SLCO4A1 RB1 SPOP PTPRZ1 SMARCB1 RAD18 ROBO2 ROBO1 PTPRK SPTAN1 SOX9 RIPK4 SOX21 SMURF1 RAG2 SMAD3 SNX7 RPL5 RUNX1 SRRM5 RASA2 SRSF1 RYR2 SETD2 SP140 SCN9A SALL2 RIPK1 RPL11 RET SHANK2 RYR3 SI RUNX2 PTPRT

Column: Table_1.xlsx-Suppl_Table_1-SRSF2
Caption: Click here for additional data file
Genes (43): USP7 TNIK U2AF2 TNFSF9 SYNE1 USP9X TTN TCF3 TGFBR2 U2AF1 UNC80 SURF1 ZNF598 VCAN USH2A YAP1 TET2 NSD2 USP29 ZFHX3 TENM1 TBP TOP1 TRAF2 TP53 ZRSR2 TLR4 VSIG8 IFT54 XIRP2 TNFRSF13B STAT3 TSHZ1 WWOX XPO1 TRAF3 TSHZ3 TGDS ZFHX4 TNFRSF21 XBP1 TRIP12 TIAM1
